Paper: PMC2861048
Gene lists read by software from the paper's tables and supplementary files (Rummagene). Names were converted to human gene symbols, whatever the organism studied; row order is not kept.

Column: v1.xml-Table_4-Unnamed_0
Genes (8): IL10, IL6, CSF2, IL1B, IL5, IL2, IFNA1, IL4

Column: v1.xml-Table_5-Unnamed_0
Genes (5): IL6, IL2, IFNA1, IL1B, CSF2

Column: v1.xml-Table_8-Cytokines
Genes (7): IL10, CSF2, TNF, IL6, IL4, IL2, CXCL8
